Source: Rummagene, which extracts columns of genes from supplementary tables. Genes are given as human symbols even where the study used another organism, and not in the table's order.

Genes (42): UNCX PKNOX2 SREBF1 GLIS2 GLI3 CREB5 KLF13 RXRA TBX2 RARA RREB1 RUNX2 KLF4 FOSL2 SOX8 NR3C1 MSC ALX4 ZNF423 TBX1 MYF6 RUNX1 TGIF1 FOXO1 SMAD3 MYOD1 NR2E3 SOX6 NFATC1 TCF3 PAX7 MEOX2 HES1 NFIA NFIX GLI2 NFIB LMX1B TEAD1 TEAD3 MEF2A SP3
Column: 41467_2023_43044_MOESM15_ESM.xlsx-Sheet1-Supplementary_Data_14_RMS_genes
Caption: (GSEA) of TCP and MCP tumors compared to gastrocnemius (n = 3, GEO #’s GDM433**14**)  Dataset 14

Genes (26): FOXO1 ZBTB16 PITX2 MYOD1 TGIF1 MEF2D ETS1 RELA RARA XBP1 FOSL2 SMAD3 MYCN SREBF1 HIVEP2 JUND JUNB PITX3 SOX8 PAX7 PKNOX2 RREB1 YY1 MYOG NR4A1 SNAI1
Column: 41467_2023_43044_MOESM15_ESM.xlsx-Sheet1-Unnamed_1
Caption: (GSEA) of TCP and MCP tumors compared to gastrocnemius (n = 3, GEO #’s GDM433**14**)  Dataset 14

Genes (114): MYCN DR1 RNF7 TMEM236 MBD3 ZNF814 SLC25A37 IRS1 CCSAP SUCO PRAP1 ADAM10 NKX1-2 HSD17B12 PDILT TUBE1 TEX36 ZBED6 KLLN POP7 POFUT1 SMARCAL1 TTC9C SNCA C1QTNF8 SELENOO ISG20L2 TFAP2B ELP4 CUX1 HHAT RUNX2 QKI KRT32 FXN MAP3K4 HDAC2 SIX1 PAX3 NOTCH1 SNRPB2 LFNG PAX7 TNKS FREY1 ATL2 DLL1 ZEB2 FOXO1 LCN8 MMGT1 SEMA6A TRPT1 TRPM5 CNP FGF8 CHD2 MRPL30 CENPS TEDC2 TCF12 UFL1 EIF3B MYOG DTX4 SMARCC2 ACTL6A RPP40 TIMCC HES1 HDAC3 SPEN FBXW7 IGF1R GSTO2 ASCC3 RAD21 NDE1 IGFBPL1 M1AP SRSF3 AMBRA1 ZBTB18 USP37 ATP6V0E1 MECR POLR2H PIGW RPP25L MYOD1 DNAAF5 NF2 DPF2 AIRIM UBE2Q1 H2AC20 CD164L2 PITX2 FGFR4 FAM216A RPS6KC1 H1-1 PCYT1A FKBP3 SOX8 NXT1 MYF5 METTL1 TSC22D2 LRRN2 PROX1 ARMH3 PIP4K2B ATP2A2
Column: 41467_2023_43044_MOESM15_ESM.xlsx-Sheet1-Unnamed_2
Caption: (GSEA) of TCP and MCP tumors compared to gastrocnemius (n = 3, GEO #’s GDM433**14**)  Dataset 14

Paper: PMC10651858
